Paper: PMC12280861
Gene lists read by software from the paper's tables and supplementary files (Rummagene). Names were converted to human gene symbols, whatever the organism studied; row order is not kept.

Column: ol-30-03-15188.nxml-Table_I-m6A_regulators
Genes (16): METTL3, FTO, VIRMA, YTHDF3, HNRNPA2B1, IGF2BP2, ZC3H13, IGF2BP3, HNRNPC, METTL14, IGF2BP1, YTHDF1, EIF3A, ALKBH5, YTHDF2, RBM15
